Paper: PMC11991984
Source: Rummagene, which extracts columns of genes from supplementary tables. Genes are given as human symbols even where the study used another organism, and not in the table's order.

Column: 10238_2025_1629_MOESM1_ESM.docx-0-Gene_Name
Genes (20): FSCN1, APOA1, ART4, TPM4, GC, AFP, CDH17, MT1G, DPYSL3, SERPINB2, REL, SCD, SYNE1, RTN4, PPIA, CFAP100, TM7SF2, A1BG, PAGE4, AKAP6
